Paper: PMC9284726
Source: Rummagene, which extracts columns of genes from supplementary tables. Genes are given as human symbols even where the study used another organism, and not in the table's order.

Column: 13287_2022_Article_2986.nxml--Antibody
Caption: Primary USCs, HK**2**  Primary antibodies used in western blotting assayNEPHRINWT-1CD9CD63TSG101Cytochrome CCalnexinSyntaxin 6ACSL4GPX4FTH1COX2SRSF1GAPDH
Genes (10): CD63, SRSF1, ACSL4, FTH1, TSG101, WT1, GAPDH, CD9, GPX4, MT-CO2
